Paper: PMC9920530
Source: Rummagene, which extracts columns of genes from supplementary tables. Genes are given as human symbols even where the study used another organism, and not in the table's order.

Column: molecules-28-01492.nxml--F_No; molecules-28-01492.nxml--Formulation
Caption: be stable, with smaller particle size and higher zeta potential value upon aqueous dilution (**Table 3**)  Mean particle size and PDI values of the different propofol-loaded liquid SNEDDS formulations. Data are expressed as mean ± SD, n = 3F1F2F3F4F5F6F7F8
Genes (6): ATP5PF F2 F3 F5 F7 F8
